Paper: PMC8755419
Source: Rummagene, which extracts columns of genes from supplementary tables. Genes are given as human symbols even where the study used another organism, and not in the table's order.

Column: mmc1.xlsx-result1_2-Name
Caption: Supplemental Table S1
Genes (532): AARS1, AARS2, ABCE1, ABCF2, ACAD9, ACBD3, ACOT7, ACSL4, ACTR1A, ACTR3, ADAR, ADNP, ADSL, AFG3L2, AGK, AGL, AGPS, AHCY, AHSA1, AIFM1, AIMP1, AK4, AKR1A1, AKR1B1, AKR7A2, ALDH2, ALDH5A1, ALDH6A1, AMBRA1, AMFR, AMOT, ANKFY1, ANKHD1, ANKRD17, ANXA5, AP1B1, AP2A1, AP2B1, APEH, ARHGDIA, ARPC4, ARPC5, ASNS, ATAD3B, ATP2B1, ATP5MK, ATXN10, BAG6, BCAS3, BCKDHA, BIRC6, BPNT1, BRCC3, BUB3, CA2, CA8, CAD, CALR, CAMK2D, CANX, CAPZA2, CAPZB, CARS2, CBX3, CBX5, CCDC47, CD2BP2, CDC27, CDC37, CDC73, CDK5, CEP170, CHD4, CHD8, CKAP5, CKB, CLINT1, CNOT1, COPA, COPB1, COPB2, COPG2, COX5B, CPNE3, CPSF1, CPVL, CSDE1, CTBP2, CTNNB1, CTNND1, CTPS1, CUL3, CUL5, CYB5R3, CYP51A1, DARS1, DARS2, DCTN2, DCXR, DDB1, DDI2, DDX19A, DDX21, DDX3X, DDX6, DHFR, DHRS4L2, DHRS7B, DHX30, DIAPH3, DIS3, DNAJA1, DNAJA2, DNAJB1, DNAJB11, DNAJB2, DNAJC7, DNM2, DOCK7, DPM1, DPYSL2, DRG1, DSTN, DYNC1H1, E2F7, ECI1, EIF2S2, EIF2S3, EIF3A, EIF3C, EIF3D, EIF3E, EIF3L, EIF4A3, EIF4G2, EMD, EML4, ENO1, EPB41, EPB41L2, EPHX1, EPRS1, ERLIN2, ERP44, ESD, ESYT2, ETHE1, EWSR1, FAM120A, FANCI, FAR1, FARSA, FARSB, FASN, FBXO22, FEN1, FH, FLNA, FLNB, FUBP3, G3BP1, GALK1, GANAB, GAPVD1, GART, GATAD2B, GCN1, GDI2, GEMIN5, GET4, GFM1, GFPT1, GLA, GLDC, GLRX3, GLYR1, GNAI3, GNAS, GNE, GNPDA1, GRHPR, GRSF1, GSTK1, GTF2I, GTF3C1, GTF3C3, GTF3C5, H2AC20, HACD3, HADH, HADHA, HAUS6, HAX1, HDHD5, HDLBP, HECTD1, HIBADH, HIBCH, HK2, HMCES, HNRNPH1, HNRNPH2, HNRNPM, HNRNPR, HSD17B4, HSD17B7, HSDL2, HSP90AA1, HSPA5, HSPB1, HSPH1, HUWE1, HYOU1, IARS1, IDH2, IDH3B, IFT27, IGF2BP1, IGF2BP2, IGF2BP3, ILF2, ILK, ILKAP, IMPDH2, INPPL1, INTS7, IPO9, IRS4, JUN, KARS1, KPNA1, KPNA3, KYAT3, L2HGDH, LAP3, LARP4B, LARS2, LAS1L, LETM1, LIG1, LOC102724023, LONP1, LRCH2, LRPPRC, LRRC40, LRRC47, LTA4H, MAD2L1, MAGED1, MAGED4, MAGT1, MAP1A, MAP2K2, MAPRE2, MAT2B, MATR3, MCAT, MCM5, MCM6, MCM7, MEN1, MMUT, MRI1, MRPS2, MSH2, MSH6, MTA1, MTHFD1, MTHFD1L, MTPAP, MYBBP1A, MYO6, NAA15, NAP1L4, NBN, NCAPG, NCSTN, NDUFA13, NDUFS1, NEK9, NNT, NOMO3, NSDHL, NUP107, NUP133, NUP153, NUP155, NUP160, NUP188, NUP205, NUP214, NUP37, NUP50, NUP93, NUP98, NXF1, OAT, OCRL, OGA, ORC4, OSGEP, OXCT1, PABPC4, PAICS, PAPSS1, PARK7, PCBP1, PCBP2, PDCD6IP, PDHA1, PDIA3, PDIA4, PDK3, PEBP1, PFAS, PFKM, PFKP, PGLS, PGP, PGRMC1, PHB1, PHB2, PIP5K1A, PKN2, PMPCA, PNPT1, POLD1, POLD3, POLR1A, POLR1B, POLR1C, POLR2A, POLR2E, POLR2H, POLR3C, PPA1, PPIB, PPIH, PPP1R8, PRDX4, PRDX5, PRIM2, PRKAR2A, PRKCSH, PRKDC, PRKRA, PRRC2C, PSAT1, PSMA1, PSMA3, PSMA5, PSMA6, PSMA7, PSMB2, PSMB3, PSMB4, PSMB5, PSMB6, PSMB7, PSMC1, PSMC2, PSMC3, PSMC4, PSMC6, PSMD1, PSMD11, PSMD12, PSMD13, PSMD14, PSME3, PSPC1, PTBP1, PTBP3, PTCD3, PTGES3, PTPN1, PUM1, PUS1, PYCR1, PYCR2, PYCR3, PYGB, RAB1B, RAB3GAP2, RAB5A, RAB5C, RAD50, RAE1, RAN, RANBP2, RARS1, RBM14, RBM39, RCN1, RCOR1, RDH11, RECQL, RFC2, RFC4, RIOX2, RNH1, RPA1, RPAP3, RPL10A, RPL22, RPL24, RPL27, RPL5, RPL7, RPL7A, RPS10, RPS13, RPS15A, RPS2, RPS20, RPS25, RPS26, RPS27, RPS28, RPS4X, RTCB, SAE1, SAMHD1, SBDS, SCRIB, SDHB, SEC31A, SEC61B, SERPINB6, SET, SF1, SF3B1, SFPQ, SFXN1, SGPL1, SKIC3, SKIC8, SLC25A1, SLC25A11, SLC25A22, SLC25A3, SLC3A2, SLIRP, SMC1A, SMCHD1, SMU1, SNX27, SORD, SPART, SRP54, SRRT, SSB, SSBP1, STMN1, STOML2, STXBP3, SUCLA2, SUCLG2, SUPV3L1, TAB1, TAGLN2, TALDO1, TARS2, TBC1D4, TBCA, TBCB, TBCE, TBL3, THOC2, TIAL1, TIMM13, TIMM50, TKT, TMED10, TMEM209, TMEM33, TMPO, TMUB1, TMX1, TOMM34, TOR1AIP1, TRAP1, TRIM33, TRIP13, TSFM, TTLL12, TUBB4A, UBA1, UBAC2, UBE2M, UBE2N, UBL4A, UBQLN1, UBR4, UBR5, UCHL1, UCHL5, UCK2, UFD1, UGDH, UMPS, UNC45A, UPF1, USO1, USP14, USP39, USP5, USP9X, VAMP3, VAPB, VARS1, VCP, VDAC2, VPS35, VTA1, WDR1, WDR18, WDR26, WDR82, WNK1, WTAP, XPNPEP3, XPO1, XRCC5, XRN1, YARS1, YTHDF2, YWHAB, YWHAE, YWHAQ, ZC3HAV1, ZFR
